Paper: PMC10110238
Source: Rummagene, which extracts columns of genes from supplementary tables. Genes are given as human symbols even where the study used another organism, and not in the table's order.

Column: elife-80479-supp13.xls-Sheet1-Unnamed_1
Caption: of Egfr and Pdgfra in each cardiac cell population (Figure 3—figure supplement 2A, B, **Supplementary file 13**)  The cognate ligands of Egfr
Genes (20): FGL1, VCAN, HBEGF, EREG, DCN, EFEMP1, L1CAM, AREG, EGF, GNAI2, ANXA1, TGFA, TNC, EPGN, BTC, SPINK1, HSP90AA1, AMH, ICAM1, CDH1

Column: elife-80479-supp13.xls-Sheet1-Unnamed_11
Caption: of Egfr and Pdgfra in each cardiac cell population (Figure 3—figure supplement 2A, B, **Supplementary file 13**)  The cognate ligands of Egfr
Genes (12): ICAM1, AREG, TGFA, EREG, CDH1, AMH, BTC, ANXA1, GNAI2, L1CAM, EGF, HBEGF

Column: elife-80479-supp21.xls-Sheet1-Unnamed_1
Caption: Supplementary file 20. The details of the cognate ligands of Itgb1 are listed in **Supplementary file 21**  The cognate ligands of Itgb1
Genes (39): LAMB1, COL2A1, NPNT, ICAM4, MATN1, COL1A1, TNC, CD14, FGB, TGM2, PLG, CXCL12, FGG, CHAD, LAMC2, SPP1, FBLN1, COL18A1, ADAM9, THBS2, COL4A1, HSPG2, ADAM12, LAMA1, FGA, VCAN, TIMP2, RELN, ADAM17, VCAM1, SEMA7A, FN1, LGALS3BP, ADAM15, THBS1, F13A1, FBN1, ADAM2, LAMA2

Column: elife-80479-supp21.xls-Sheet1-Unnamed_11
Caption: Supplementary file 20. The details of the cognate ligands of Itgb1 are listed in **Supplementary file 21**  The cognate ligands of Itgb1
Genes (28): ADAM17, SEMA7A, LAMA2, HSPG2, RELN, COL2A1, SPP1, ADAM15, ADAM12, FN1, COL18A1, LAMC2, NPNT, VCAM1, TGM2, THBS1, THBS2, ICAM4, F13A1, PLG, COL1A1, FGA, COL4A1, LAMB1, ADAM2, ADAM9, LAMA1, CHAD

Column: elife-80479-supp9.xls-Sheet1-Target_Cluster_mean
Caption: pairs between cardiac cell populations in healthy mice or diabetic mice are listed in **Supplementary file 9**  The number of ligand–receptor pairs among the cardiac cell populations in the healthy mice
Genes (12): EPHA7, ADIPOR2, SDC4, FLT1, NRP2, ITGB2, EPHA4, KDR, ITGA9, EPHB2, NRP1, ERBB4

Column: elife-80479-supp9.xls-Sheet3-Target_Cluster_mean
Genes (13): LRP2, FGFR1, NRP1, VLDLR, FLT1, GPIHBP1, NPR3, INSR, LRP1, EPHB2, SCN5A, KDR, NRP2

Column: elife-80479-supp9.xls-Sheet4-Target_Cluster_mean
Genes (25): ITGB2, INSR, ERBB3, ITGB5, ERBB4, TYROBP, SELL, VLDLR, KDR, ITGAL, ITGB7, PECAM1, EPHB4, LRP1, CD47, BMPR2, BMPR1A, EPHB2, ITGA4, BMPR1B, GRM1, ACVR1, EPHA4, CD93, NEO1

Column: elife-80479-supp9.xls-Sheet5-Target_Cluster_mean
Genes (26): C5AR1, EDNRA, FLT4, BMPR1B, PDGFRA, BMPR1A, OPRM1, ITGAL, PLXNA4, NRP2, CD93, ACKR3, LRP1, SELL, F2R, EGFR, KDR, ACVR1, BMPR2, ART1, PDGFRB, CAV1, PLXNA2, CXCR4, TSHR, ITGB2

Column: elife-80479-supp9.xls-Sheet6-Target_Cluster_mean
Genes (23): PLXND1, CSF1R, SDC4, EPHA7, EGFR, DDR2, EPHB2, ITGB2, CD44, NRP2, DYSF, KCND2, LRP6, C3AR1, CD93, DDR1, LGR4, EPHA4, LRP1, ERBB3, ZNRF3, ERBB4, NRP1

Column: elife-80479-supp9.xls-Sheet8-Target_Cluster_mean
Genes (23): EPHB2, NEO1, NRP1, KDR, VLDLR, IL7R, IL2RG, GRM1, LRP2, ITGA9, NRP2, ITGAL, ITGB2, SELL, PLXNA4, EPHA4, SORT1, CD44, SDC4, EPHB4, AXL, PLXNA2, PECAM1

Column: elife-80479-supp9.xls-Sheet9-Target_Cluster_mean
Genes (12): THBD, ABCA1, CD93, ITGA4, ITGA9, LRP2, SORL1, GPR37L1, SDC2, CSPG4, VLDLR, LRP1

Column: elife-80479-supp10.xls-Sheet1-Unnamed_3
Caption: populations in healthy mice or diabetic mice are listed in Supplementary file 9 and **Supplementary file 10**  Ligand–receptor pairs among the cardiac cell populations in the healthy mice
Genes (11): KDR, NRP1, NRP2, ITGB2, SDC4, ADIPOR2, ERBB4, EPHB2, ITGA9, FLT1, FGFR2

Column: elife-80479-supp10.xls-Sheet3-Target_Cluster_mean
Caption: populations in healthy mice or diabetic mice are listed in Supplementary file 9 and **Supplementary file 10**  Ligand–receptor pairs among the cardiac cell populations in the healthy mice
Genes (16): NRP1, GPIHBP1, VLDLR, TIE1, EPHB2, TEK, FLT1, FGFR2, KDR, NPR3, SCN5A, LRP2, LRP1, NRP2, FGFR1, INSR

Column: elife-80479-supp10.xls-Sheet4-Target_Cluster_mean
Caption: populations in healthy mice or diabetic mice are listed in Supplementary file 9 and **Supplementary file 10**  Ligand–receptor pairs among the cardiac cell populations in the healthy mice
Genes (31): EPHB2, CD44, ITGAV, ITGB5, ERBB3, BMPR2, SDC4, DDR1, VLDLR, ACVR1, AXL, ACVR2A, ERBB4, LRP1, ITGA4, ITGB7, CD47, EPHB4, SELL, CD93, BMPR1A, GRM1, BMPR1B, INSR, ITGB2, PECAM1, EPHB1, NEO1, MERTK, ITGAL, EPHA4

Column: elife-80479-supp10.xls-Sheet5-Target_Cluster_mean
Caption: populations in healthy mice or diabetic mice are listed in Supplementary file 9 and **Supplementary file 10**  Ligand–receptor pairs among the cardiac cell populations in the healthy mice
Genes (35): EPHB1, ITGAL, OPRM1, EGFR, PECAM1, TSHR, ACVR2A, EDNRA, KDR, LRP1, C5AR1, CD93, ITGA2, ITGB2, EPHB2, PLXNA4, ITGA9, EPHB4, CAV1, PDGFRA, ACVR1, BMPR1B, SELL, GRM1, P2RY12, EPHA4, BMPR2, F2R, CCR5, PDGFRB, ITGAV, PLXNA2, BMPR1A, ART1, ACKR3

Column: elife-80479-supp10.xls-Sheet6-Target_Cluster_mean
Caption: populations in healthy mice or diabetic mice are listed in Supplementary file 9 and **Supplementary file 10**  Ligand–receptor pairs among the cardiac cell populations in the healthy mice
Genes (28): CD44, DDR2, NRP2, NRP1, ZNRF3, LRP1, DYSF, KCND2, ERBB4, EPHB1, EPHA7, CSF1R, DDR1, LGR4, SDC4, EPHA4, ITGB2, EGFR, AXL, PLXND1, ITGAV, CD47, LRP6, EPHB2, C3AR1, CD93, MERTK, MET

Column: elife-80479-supp10.xls-Sheet8-Target_Cluster_mean
Caption: populations in healthy mice or diabetic mice are listed in Supplementary file 9 and **Supplementary file 10**  Ligand–receptor pairs among the cardiac cell populations in the healthy mice
Genes (32): SDC4, ITGB2, NRP2, VLDLR, NRP1, PLXNA2, IL2RG, ITGB8, LRP1, GRM1, TGFBR2, PLXNA1, EPHA4, ENG, EPHB2, TGFBR1, EPHB1, KDR, ITGAL, PECAM1, AXL, PLXNA4, CD44, TGFBR3, SELL, NEO1, LRP2, ITGB6, SDC2, EPHB4, SORT1, IL7R

Column: elife-80479-supp10.xls-Sheet9-Target_Cluster_mean
Caption: populations in healthy mice or diabetic mice are listed in Supplementary file 9 and **Supplementary file 10**  Ligand–receptor pairs among the cardiac cell populations in the healthy mice
Genes (21): KCND2, CSPG4, CD180, IL15RA, ITGA4, FLT4, FGFR2, KDR, LRP2, VLDLR, ITGA9, CD93, SORL1, PDGFRA, IL2RG, GPR37L1, IL2RB, SDC2, LRP1, ABCA1, THBD

Column: elife-80479-supp10.xls-Sheet10-Target_Cluster_mean
Caption: populations in healthy mice or diabetic mice are listed in Supplementary file 9 and **Supplementary file 10**  Ligand–receptor pairs among the cardiac cell populations in the healthy mice
Genes (22): TSHR, SORT1, SDC2, ITGB6, NOTCH3, MET, ITGB7, CD44, ITGA8, ITGA9, NOTCH2, CSF1R, KDR, TYROBP, PLXNA1, ITGA4, ITGB8, NOTCH1, ITGA2, ITGAV, CD93, PDGFRB

Column: elife-80479-supp10.xls-Sheet12-Target_Cluster_mean
Caption: populations in healthy mice or diabetic mice are listed in Supplementary file 9 and **Supplementary file 10**  Ligand–receptor pairs among the cardiac cell populations in the healthy mice
Genes (13): MET, NTRK3, NOTCH1, SORT1, NOTCH3, NOTCH2, ITGAV, KDR, NTRK2, FGFR2, NRP1, PDGFRB, FGFR1
